Paper: PMC7934853 (part 1 of 2)
Gene lists read by software from the paper's tables and supplementary files (Rummagene). Names were converted to human gene symbols, whatever the organism studied; row order is not kept.

Column: jciinsight-6-141851-s210.xlsx-Alpha1-Unnamed_0
Caption: Supplemental Table 2
Genes (362): PPDPF, KCNK3, RPL37A, H3-3B, CD47, CISD3, EDN3, SERINC1, OGA, COX8A, ERO1B, NAP1L4, RBMX, PIK3C2A, UBE2V1, RPL26L1, ZNF148, SEC31B, LOXL4, CTSZ, UBXN4, THUMPD3, ELF3, SIL1, ITGB1, RPN1, AIG1, TTC17, PPY, SYNE2, HSDL2, MAN1A1, GOLM1, CIRSR, ATP5MJ, RPL15, LEO1, UBC, MT-ND4L, MAPRE1, CD151, NDUFB7, MPC2, MAP4, EIF5A, CAPNS1, DHX9, FAM50A, MIER1, CDC40, PPP1R7, HADHB, SHISAL2B, ZRANB2, MT-ND2, SPP1, CMC2, NSD1, MPHOSPH10, RPS27, CBX1, GHITM, NRXN1, NKTR, MCFD2, RSL1D1, FKBP11, SELENOK, RGS4, U2SURP, CCDC88A, SYT4, RPL27A, MAFA, CHGB, SERP1, SESN3, SRRM1, FAHD1, MLF2, RBCK1, REG1A, CLPTM1L, PLP2, IFT74, MICU1, MKKS, CSNK1A1, NRDC, MTSS1, IGF2, TTN, RAB11FIP1, SORL1, CPLX2, RBP1, RPS15, TAX1BP1, UBE2K, AURKAIP1, SMARCA1, NEU1, XBP1, GPX4, PSMB5, CKB, AKAP9, LRRFIP1, TP53I13, MT-CO1, C6orf89, NUCB2, KCNH6, RBM19, MT-ND1, NDUFA13, FXYD2, DSG2, TBC1D30, CLU, ZC3H15, C6orf62, BSG, XPC, MICOS10, CDKN1C, PSMC6, UCHL1, SPINK1, PKIB, ELL2, DDB1, CWC27, CHCHD2, FOS, EMC4, SCRN1, ORMDL1, ALDOA, CTSA, M6PR, CCNL1, CEP350, TARS1, EIF3A, CDC42BPA, PDK4, PFKP, ATP6V1E1, TRAPPC4, HINT2, FOXP1, SYT13, MT-CO3, ATP5MC3, MRPS18C, TSPYL2, PCSK1, GPBP1, ANXA2, SYT7, SECISBP2L, FKBP3, UROD, MT-ND5, CCT4, CEP15, LIMCH1, PRPF40A, MED19, SURF4, IAPP, AP2M1, CCAR1, PLIN3, ZC3H13, FNDC3B, HNRNPR, BUD23, AGT, ZKSCAN1, RAB2A, PRDX3, MT-ND3, MYO1B, P4HTM, BTG3, PAPPA2, PARM1, PLEKHA1, VEGFA, MT-ND4, MRPL23, RPS21, CHD7, G6PC2, ECI2, PLA2G12A, CADM1, ACTR2, ISL1, PTPRN, IFT27, PPP4R3B, MT-CYB, GNS, RPS27A, DCXR, EIF3I, H1-0, MACROH2A1, CCDC107, PLAAT3, TSN, MACF1, TOX4, PCSK1N, THOC7, CNTN4, TXNIP, RAP1GAP2, GNB2, EZR, THYN1, IFT57, ABCC8, CALM2, RPLP2, FAP, USP10, MTLN, PGRMC1, EIF5, MKLN1, GSN, DNM1L, DYNC2I1, CFDP1, NEFM, CLSTN1, PCSK2, ATP5IF1, LYRM2, AHI1, TSPAN2, SNRNP70, EEF2, CELF1, BBLN, IRX2, DHRS2, ATP2A3, ABLIM1, DDR1, INS, ABCF1, DPM3, ATM, SCG2, MTREX, MT-ATP6, SERPINE2, MRPL24, FAM114A1, PLIN2, VIM, NSRP1, NDUFV3, SPART, JAK1, VDAC1, RBP4, HEPACAM2, SPINT2, ZNF91, HADH, HSPH1, MED4, PDHA1, PTPRN2, SST, KDELR1, ERCC5, BAZ2B, GOLGA4, PPP4R2, LMAN1, GATAD1, IP6K2, HIPK2, TMED1, COX14, ABCB1, EEF1A2, RBM8A, H1-4, ZNF638, SSX2IP, RANBP1, ARHGDIA, BEX4, PSMD6, EIF2S2, ARPC2, PBDC1, FBXO9, ESYT1, ATP2B1, ANK2, RAB10, DNTTIP2, P4HA2, RPL29, RNF213, TRAPPC1, G3BP1, EEF1A1, TMEM45B, GOLGB1, ILF3, GRIA3, TFF3, PHF20L1, RAD23A, SOD2, RGS16, KCNJ6, CALD1, MT-ATP8, HMGB3, CHPF, PPP2R2B, RPS28, CITED2, OAZ2, EEA1, TLE5, IGFBP7, PPIG, SPAG16, SNX17, ESF1, BTG2, STIP1, COX7C, SCAMP2, SETD2, CLTB, MYO3A, RPS4Y1, PSMB6, CTSD, GLS, GC, ID2, RPL4, GTF2F1, TTC3, SNX4, MYO10, BOLA3, MAGED2

Column: jciinsight-6-141851-s210.xlsx-Alpha2-Unnamed_0
Caption: Supplemental Table 2
Genes (482): ADCY1, CD99L2, IGFBP7, RPS3, SECISBP2, CAMK2B, ZMYND11, ARID1B, PLEKHM2, MT-ND1, MCOLN3, KLHL42, HNRNPU, DAZAP2, SLC7A2, NOSIP, FNBP1L, CEP57, MYO6, ATP6AP1, PSIP1, KPNB1, SEC31A, KRT19, SLC38A4, POLR2A, CES4A, FYB2, RALGAPA1, ESYT1, MAN1A2, BIRC2, SPAG16, SPCS3, CCDC107, NENF, BICD1, GANAB, REV1, PCMTD1, USF3, NMT1, OBSL1, FAM120A, SNRNP70, ZMYND8, ICA1, EGR1, LRPPRC, STAG2, SLC25A36, NUMA1, INS, HDAC1, MGAT4B, TENT5C, RANBP2, WDR83OS, WDR43, BLTP1, RSL1D1, OAZ2, CDC42BPA, GCC2, MEIS3, PPP1R16A, DYNC1H1, CERT1, NCKAP1, PAXBP1, ABCC5, MATR3, MRPS21, COMMD4, PCSK7, FBXL15, ELF2, INHBA, PCM1, CCAR1, UBAP2L, SRBD1, JMJD1C, AFG3L2, GOLM2, PPCS, MRPS5, SPATS2, SPAG9, SNRPD1, FAM227A, G3BP1, SLTM, SYNJ2, GPX3, PSMB5, ABHD18, LETMD1, CWC22, SRP72, CCNL1, EIF4A2, HOOK1, IWS1, ETFB, CTNND1, SYNE2, CCDC93, PDCD5, HLA-E, MAN1B1, ALPK3, PSMC6, IQCE, PET100, YWHAH, AKAP12, UBA6, MBNL1, FXYD3, PALLD, EIF3M, GLS, ACTR2, RRAGD, NRDE2, GNB2, MT-ND2, UQCRH, CD44, NME3, PPP6R3, RPL37, NCBP3, VPS53, RIC3, NSD1, SMIM24, N4BP2, XPO1, UBE2B, RNPC3, PSMB2, HP1BP3, SETD2, OSBP, UPB1, H2AZ2, RPL35, AKAP8L, ASXL1, PKP3, RAD23A, PSMD3, MPHOSPH10, MLEC, SLC75A1, IFI27L2, MT-ND4, LRCH3, PABPC1, PLOD2, TFRC, NUCKS1, KMT2C, NOL8, MT-ND3, ZMAT2, ANKRD49, DDX46, FTL, NFIC, RPL26, ZNF793, SBF2, HNRNPL, FXYD6, RPL36AL, CFLAR, XPC, DUSP1, PCDH17, INSR, MIF, ARPC1B, PSMB6, GPX1, RTL8C, SMC4, RPS13, INTS10, MRPL27, CLIP4, LMO7, NDUFA3, SLC25A27, TRIP11, TIA1, SMG5, MAP7, TMX3, RBM39, MT-ATP8, BAZ2B, SNW1, GIPR, LSM7, LOXL4, TMEM176B, ERO1B, TBCA, ACVR1C, RAB26, VPS13C, EPC1, HMGXB3, TERF2IP, ZBED11, ATP2B1, UQCRB, PIGS, SEC13, CRH, ACTG1, RPL3, RPL9, ATP5MC1, RERE, IGF2R, PPA1, HCFC2, USP7, VPS13A, NONO, MARK3, DYNLRB1, WNK1, DIAPH1, ANKH, ARFGAP1, MEGF9, MOB1B, RNF213, MTMR7, GOLGA8A, SLC25A46, PGM1, U2AF1, RPL27, PA2G4, MT-CO2, ABHD12, SMIM26, COX17, GPATCH8, SEC61G, MT-CO3, SNX5, MACROH2A1, MYCBP2, MBOAT4, SYT5, ZMYM5, DMD, ZYG11B, IFT57, NUDT3, PPY, HMGXB4, TCERG1, MYOM1, CLASP2, CPSF2, SIL1, PTPN11, FGFR1, PHF2, APP, KHSRP, DNMT1, S100PBP, P4HB, DDX24, PRPF3, CFC1, SCAMP1, PRKRIP1, TRMU, FAM50A, WASHC4, DGKZ, SOS1, DDX17, ATP2A3, MZF1, OSBPL8, PTGES3, MT-ATP6, WDR45B, SYNE1, H1-4, NEDD8, CDC42BPB, MAN1A1, YME1L1, UROD, SDAD1, TMED9, UBE2G2, ZNF721, VGF, YJU2B, TTN, OSGEP, RPS4X, SF3B5, HNRNPH3, TRA2A, SMIM7, KHDRBS1, SH3GLB1, ELAVL4, CALU, AGT, TMEM208, CBX6, SMARCE1, MINDY1, COX7B, CNOT7, ABHD15, ZBED5, PSMD12, GAPDH, TMA7, CAPZA2, MT-ND4L, RPS27, TAPBP, GATAD1, PARVB, SUMF2, MEF2A, ADGRG1, RAB14, THRAP3, KDELR2, PDLIM5, CLIC1, SLC2A13, SORBS2, TOLLIP, SST, MINDY2, DZIP3, PTPRF, SEZ6L, ETFDH, PTP4A3, MYO10, PSMC3, SARAF, QPCT, CENPB, ASCC3, SERPINB6, ZNF462, MAU2, CDC42, ARHGAP1, H3-3B, COIL, TCF20, DCAF6, RPS2, HSPE1, NARS1, CSNK1E, RALGAPB, TTBK2, ENPP2, HNRNPM, CNPY2, BDP1, TRPM7, CAMK2N1, SMARCA1, CTSD, ARMCX3, DDX3Y, RPS8, GAPVD1, SUPT16H, MOGS, AGL, CACNB2, SREK1, PTPRT, MT-CYB, DDRGK1, ALCAM, RTN1, MAGED2, CHURC1, UNC13A, DOP1A, FRA10AC1, MUC13, PARP14, CMIP, FXR1, SESN3, WDR33, MT-ND6, SAR1A, HYOU1, TUSC3, ARL6IP5, ZFAND2B, PQBP1, KIF1A, PRKDC, RAF1, TCP1, RAN, PAFAH1B1, VIRMA, OCIAD1, VPS28, PRDX5, ZNF512B, WAPL, RPN2, SUB1, MYRF, NRXN1, TCEAL2, MT-CO1, SRP54, HTATSF1, TMEM259, AFDN, AKAP9, GRN, STT3A, TPR, PLEKHA5, MDK, DLG1, NRIP1, EDF1, TECPR1, PPIP5K2, KIFAP3, IMMT, DNASE2, DSP, SLC30A5, HINT2, RTN4, RAB3C, FBXW5, SKIC3, PLEKHA1, PHF20L1, NUCB2, PDHB, SURF4, ZFC3H1, HM13, URGCP, SH3YL1, COMTD1, ARFGAP3, SHTN1, ARAP1, DNAJC13, APC, NIPBL, NDUFB2, TMEM9, PTPN13

Column: jciinsight-6-141851-s210.xlsx-Alpha3-Unnamed_0
Caption: Supplemental Table 2
Genes (237): ACIN1, C2CD4A, DIDO1, SMARCA2, RBX1, LTBP3, ASPH, GSTA1, TMX1, MAFB, CNKSR3, LYSMD2, ACTB, FGL1, DDX17, SLC25A5, PLCE1, TES, LRRC58, LAMTOR3, SLC37A4, MT-ATP6, DIRAS3, SELENOK, SLC40A1, EEF2, MRPL47, NIPSNAP1, EFCAB14, PCSK1, ZDHHC14, KCNK1, CLTC, ITFG1, QPCT, HSP90AA1, DSP, HSPA5, ZNF148, FAM114A1, KAT6B, HINT3, UBR4, SPOCK3, HIBCH, MICOS10, H1-2, BBLN, PLD3, EXOC5, MCTS1, FXR1, DPP6, SNX6, EDIL3, P4HB, HSD17B12, PPP6R2, EIF3L, SST, GSTK1, ACTN4, TGOLN2, MT2A, KRT18, EGFL7, IRX2, MT-ND5, VAMP2, DUSP26, MRPL21, PLEKHA1, THOC2, PCP4, YWHAH, RPL39, EDN3, GLS, PRDX2, DDX46, MOB1B, CNTN1, ANXA2, SPCS2, COMMD5, SMIM22, SRSF7, HMGXB4, USP7, HLA-G, PSAP, ECPAS, PHF3, TCEA1, ITM2C, PRDX3, SOCS1, JUNB, YPEL5, PPP2R2B, NAV1, NOP56, LSM3, UNC5CL, CTSZ, MBD4, CRH, HSPH1, MRC1, EIF3I, RTN4, IFI27L2, STXBP1, HNRNPM, NANS, EIF4B, CRIP2, RTF2, CHD3, EEF1A2, SLC7A2, DRAP1, PEG10, RRBP1, MT-ATP8, ANKRD39, XBP1, C17orf75, EPC2, CPLX2, EIF4A1, HOOK3, MRPL42, FXYD2, ASNS, DDR1, NFKBIA, CEBPD, MBNL1, AFF4, PCSK2, MUC13, DNAJB6, C1D, RIN2, ANG, FAM204A, IL13RA2, SNX4, RBM26, DAD1, VMA22, VIM, LBH, TAOK1, MYO10, TMEM219, ZBTB41, IGFBP7, TUBGCP2, STYXL1, RBM47, CCT3, YES1, UBR5, NARS1, CSNK2B, SELENOP, SPINK1, TMA7, NPY, CCDC110, LAMB1, PRG4, MYSM1, GDA, EFHD2, MT-ND6, EBAG9, DENND4C, NBEAL1, RBP4, PCNT, FOXP2, LOXL4, ZKSCAN1, SAFB2, HSPE1, DPP4, MYG1, DACH1, ALKBH3, TSEN34, UBE2V1, RPL41, ARGLU1, SMIM7, HNRNPF, DEPP1, VGF, RASD1, SPP1, IAPP, ARFGEF3, TPM4, GTPBP4, CDC42BPA, AGT, RNF8, CAND1, COA4, BLOC1S6, TMEM106C, EIF3A, CADPS, MYH10, HSPB1, IGFBP5, HAGH, GNB2, TSPO, CALCB, TUBGCP6, CMTM6, FOS, LAPTM4B, AATF, SPINK4, GRB2, IFIH1, ARL6IP5, BTG2, PHF10, USP34, TMEM141, PLP2, RALA

Column: jciinsight-6-141851-s210.xlsx-Alpha4-Unnamed_0
Caption: Supplemental Table 2
Genes (459): SOD2, PARVB, AKAP12, NISCH, CHD9, H1-2, RPL10, ATRX, MDN1, COXFA4L3, SLC38A4, PSD4, SH3BGRL, HSPE1, TMEM242, HSD17B12, ISCA2, SSR1, ZMYND8, JUND, FDX1, UBQLN2, MYCBP2, IFI27L2, NRIP1, ING3, MAP2, RPL39, VOPP1, MEIS2, CYLD, ACTB, ADGRG1, APLP1, SEC13, KIF5C, ZC3HAV1, PINK1, EIF3A, TMA7, STAU1, GOLGA3, IFIH1, PBXIP1, TPI1, TPT1, MT-ND6, DYNC1LI2, CD36, ANKRD26, TMX2, WDFY1, RPS2, FTL, MLLT6, NAP1L1, CSNK1G2, CFI, GSE1, BOD1L1, ATP2A3, WFS1, PPP1CA, SELENOP, ZRSR2, KIN, VSTM2A, UCN3, FAM229B, UTP14C, KIF3A, PET100, H1-10, CHD4, HSPB1, PCM1, SST, CEP126, SEC22B, GLS, ARFGEF3, SMARCA2, PPIA, SYT7, SENP6, WNT4, CBFA2T2, PIK3C2A, NPAT, ASPH, TARS1, BCKDHB, HSPA5, ABI2, KIF5B, NUMB, SLC30A8, PHF20, PRKAR2A, OLA1, ERBIN, PPP3CA, MIA3, PAM, USP8, TAPBP, OSBPL8, SNU13, ZNF106, XBP1, PEMT, TUBA1B, PHIP, HOPX, PLPPR4, NEURL1, TGOLN2, MFSD12, GNG5, SYNE2, NCOR1, TRIM8, RPS27, MYO1D, ELOVL5, SLC25A33, BICD1, ANKRD36C, MRPL52, AK2, BAIAP3, TUFM, GCHFR, RABL6, LEPROT, GNAI2, MAN1A1, UBB, POLR3A, NIPSNAP2, GCLM, DSP, IRX2, RIN2, CHKA, VDAC1, ABR, MT-CYB, MLXIP, ICE1, OST4, KLHL42, USF2, MLXIPL, BPTF, INS, B2M, RAB11FIP1, RPS29, EEF1B2, ORMDL2, GOLGA4, ITGAV, HDLBP, PPY, CSGALNACT2, SPCS2, AP1G1, COX7A2, RIF1, ATP2B1, RUFY2, IK, SMG7, CAPNS1, RPL41, ABLIM1, YBX1, PHTF2, NR4A1, PSMB6, BRD2, HSPH1, IER3, DZIP1, A1CF, RUFY3, ASH1L, TBCB, KDM5A, NIPA2, TAF1D, POMGNT1, BRIX1, SACS, KRT10, ST18, NDUFAF3, PDK4, NSD1, NUDT14, SLC39A1, TTC1, OARD1, MTIF2, SHISAL2B, DMAC1, PFN1, VEZF1, TPR, ZSWIM8, PHF2, CFC1, KAT6B, WAC, SOAT1, POLD3, FBXW7, SCN3A, AMD1, EXOC8, STK11, TRIP11, NBPF1, ZNHIT1, SHROOM1, C2CD4B, SNRNP70, EDEM3, TOLLIP, LMBRD1, C12orf75, MUS81, ZBTB41, ATE1, CAMK2B, IGFBP7, KPNB1, FAM120A, EIF4G3, ZKSCAN1, CDC42BPB, ZFC3H1, DLG1, DZIP3, FAM76A, MT-CO1, HNRNPL, ETFRF1, WDR82, BRWD1, CHD3, C1GALT1, MT-ND4, SPTSSB, PSMD3, DCAF7, NPY, CASR, ARID4A, GLUL, ACTN4, CD44, PCLO, YY1, CMTM8, POMP, PEX10, MEGF9, CELF4, C21orf58, PARP9, CWC27, CKAP5, TOP2B, CMIP, CGRRF1, MT-ND4L, AASDHPPT, CSPP1, MRPS33, SORT1, GUK1, SCAPER, LAMB1, SELENOT, SF3B2, FUBP1, FTH1, HLA-E, NTRK2, RBM6, GGNBP2, CBX6, MESD, MT-ND3, TBCA, DUSP23, PPL, H1-4, SHISA5, TMC4, MTLN, EFR3A, MAP3K13, MKRN1, NIPBL, ANKRD11, PSMA4, MT-ATP6, RBPJ, ARLN, NPTX2, TNRC6B, GNB1, XRN2, GDE1, SRP54, UNC80, MYH10, PSME1, AP2S1, KLHL41, PLAGL1, RAB22A, LARP1B, RRBP1, HTATSF1, PPP1R9A, SREBF2, STK33, MIF, DST, ACLY, CRYBA2, RSF1, AAK1, USP13, RBFOX2, PCDH17, FUS, ODAD3, SNRPB, SH3BGRL3, SPTLC1, RNF10, IFT27, CAMK2N1, NDUFA12, ZNF37A, SYT13, MT-ATP8, UBA1, LONP1, ERCC1, DYNLL1, GHITM, BACE1, EIF4B, MBNL2, CPLX2, GOLIM4, DDHD2, SAP18, ARHGAP35, PKN2, BTF3, RYBP, ATRAID, PAFAH1B2, GSK3B, CEP170, BIRC6, LYPLA2, RAB5IF, PA2G4, SLC38A10, PNISR, DDX18, HNRNPU, RTRAF, PRDX6, EDN3, SCAF11, DNAJB11, NLRP1, SNRPG, GNPTG, SPCS1, SMC5, CMPK1, SELENOK, PTPRT, CRIM1, SLTM, AP3D1, SUB1, RAB3B, NDUFC1, SULF1, DYNC1H1, NUDT3, ITGB1BP1, FBXL5, SPIRE1, ATP5MF, SURF4, PRRC2C, FLII, CTDSPL2, SF1, ITGB1, MAP9, DEPP1, FBXL15, MAPK8IP1, ERCC6L2, CLINT1, CALY, EMC7, TMEM11, GNAS, APP, KAT2A, C2CD4A, TENT5A, HIPK2, SYCE1L, SUPT6H, SLC7A2, ARHGEF12, CLSTN1, SAFB2, PSMB2, SPINK1, COA3, PEG10, PHYH, KIDINS220, PFDN2, ALCAM, ORAI2, DDX46, U2AF1, CEP15, STX16, CCM2, BAZ2B, NCALD, NRDC, NUP133, SF3A1, RGS7, GRN, PRG4, CD81, GOLGB1, DHX36, HLA-C

Column: jciinsight-6-141851-s210.xlsx-Beta1-Unnamed_0
Caption: Supplemental Table 2
Genes (480): HINT1, SERPINA1, VKORC1, EMC10, MT-ND4, SCGB2A1, FAU, PKN2, RPS14, DYNLRB1, MXRA7, NDUFS8, PEG10, UXT, NDUFB7, TXN, KPNB1, CTTN, COX16, CTSA, ELOC, BCAP31, CCT8, CHGB, TMEM14A, HERC2, GSTA1, COX6B1, EGR1, TNRC6B, MT-ND5, SLC25A6, PCSK1N, ERO1B, RPL41, RPL15, ANXA5, MYL6, NCOA4, STARD10, TUT4, PLCE1, NDUFB9, HLTF, PPP2R1A, NOP58, SPINK1, CYCS, MT-CO3, C19orf53, LSAMP, NDUFB5, EEF1A1, FTL, PDS5B, TMEM176B, SPCS2, PSMB2, DEPP1, CBR1, SUMO1, NDUFA6, SNRPF, MYL12B, TPR, MRPL21, TMBIM6, PUM3, PPY, ABR, NIPSNAP2, HNRNPA0, INS-IGF2, REG1B, RPS16, PHTF2, CIROZ, ENO1, PUM1, JUN, CDC42BPB, SEC31B, KCNK16, DHX9, GATAD1, SLC7A2, LUC7L3, RPS19, SERPINE2, CMIP, MAP4K4, FXYD2, CBX6, TMA7, RGS16, BRD10, TUBB, STMN1, SIL1, CEP290, NUDC, PSMB6, MT-CO2, COPS6, NPC2, TRIP11, KMT2E, CAMK2N1, RSF1, SGSM2, B2M, RPS23, RPL18, NEMF, VGF, ESYT1, RPL3, ATP5MC1, CNIH2, MT-ND1, NDUFA8, GAPDH, FAAP20, PNISR, SEC11C, RPS13, SPP1, PPT1, DYNLL1, NOP10, LRP10, COXFA4, TMEM258, SND1, TMED6, SCARB2, CHD6, GSTP1, PABPN1, PCSK2, STMP1, SYNE2, RPS20, RPS15A, SAFB2, PKIB, YBX1, SYP, FUNDC2, GCC2, PNN, EBAG9, RHOA, CERK, USP34, FBXL5, XBP1, PAPPA2, CTNNB1, CLPTM1L, TRAPPC1, ITSN2, NKTR, ABHD12, LENG8, HLA-G, GSTO1, LGALS3BP, RPLP0, NPM1, CELF3, OST4, HNRNPH3, TIA1, RBX1, SAFB, ATRX, SELENOK, DYNLT1, CCDC12, UQCRC1, RPL9, C12orf57, SLC3A2, MRPL51, ATP5PO, FAP, RBM6, PDCD6, SCOC, CALM2, IRF2BP2, CHD1, CLIC1, WFS1, RPL13A, MAP1LC3B, UQCRQ, U2AF1, DNPH1, ARFGEF3, ANP32A, GOLGB1, C1orf122, RPL19, SPEN, SLC18A2, SRRM1, RTRAF, PPIB, HSPA8, YTHDC1, LAMTOR5, SLIRP, PCDH17, PDK4, FTH1, MGST2, ATP5MG, PSMB3, GABARAP, RGS9, CRH, DBI, SPCS1, PHF20L1, ATRAID, COX7A2, DICER1, PPDPF, SF3B6, TMF1, JAKMIP2, SELENOW, POLR2L, TPD52, RUFY3, ZNF37A, PRKCSH, VIM, UBE2B, RPS3A, NDUFS5, CHD2, GSPT1, C1D, MAN1A2, CFAP36, SMC4, TUBA1B, DDOST, FXYD5, GCG, RPS27, COX14, H2AZ1, FNBP4, RRAGD, MT-CO1, MYCBP2, SELENOM, ATP6V1F, PAK3, COX6A1, CACNA1D, CCDC88A, S100A6, HEXB, DHRS2, DNAJC12, SRP14, JUNB, CTSL, TP53I13, TMEM259, SH3BGRL3, CBX3, HSD17B10, PSMB1, VPS13A, PLCXD3, PRDX4, H4C3, RNF181, RPLP1, CEP350, CACNA1A, INS, XPC, ANAPC11, KRT10, HMGN2, NDUFB4, KMT2A, SSU72, HIGD2A, PSMB5, NDUFC1, PSMA7, FOS, ATP5MC2, PPIA, NDUFS7, FKBP11, PARK7, MT-ATP8, CFC1, BPTF, ZC3H7A, SMC5, IGFBP2, SST, ARID5B, DSP, ATP6AP1, NHP2, MACF1, ERP29, PHPT1, TPI1, SNRNP70, RABAC1, SUMO2, RPL18A, PRDX5, FBXW7, ARPC2, USP22, TRMT112, MT-CYB, DST, U2SURP, RPL27A, S100A11, RPL36, NDUFAF2, MYEF2, NDUFA12, WSB1, ATP5PF, RPS15, ARID4B, UBB, ENSA, RPL10A, ILF3, PFDN5, WASF2, ATP5MC3, RPL10, CIAO2B, BAZ1B, SERF2, NDUFA1, ATP6V1D, SLTM, TMED3, IAPP, UFC1, SKP1, PIN4, RPL17, JUND, SMIM24, REEP5, OCIAD2, SLC29A4, COX7B, MT-ATP6, ATP5ME, COX8A, RPL31, NDUFB6, AIG1, MANF, COMMD6, MT-ND3, MIF, CDC42BPA, AKAP9, CD63, LARP7, RPS27A, EEF1B2, RPS25, PHACTR2, ATP6V1G1, TMSB4X, HIPK2, SELENOH, MYDGF, EIF3M, POMP, NDUFA2, SDCCAG8, BAZ2B, RPS2, SNRPD2, ANKRD36C, EIF1, ANKRD36, HSPE1, MYL12A, PAX6, MLXIPL, HMGB1, SNRPG, PRDX2, ARPC5, NDUFAB1, SRPRB, BAZ2A, NUCKS1, AP2M1, RBM17, OFD1, OGA, VPS13C, VWA5B2, CALM3, COL27A1, PFDN1, SMIM26, ZNF706, UQCRB, RBP4, SETD2, RBM5, RHBDD2, ELOB, HLA-C, TMEM59, NSMF, TMEM147, KRT18, ZC3H13, RPS5, PHLDB2, GSN, LRPAP1, PCP4, COX7A2L, UQCR10, NDUFA5, MT-ND6, MT-ND4L, HADH, TIMP1, SEC61B, SCAF11, CTSB, LMAN2, PYURF, NDUFB2, MDK, RBM3, ELL2, KGD4, EMC4, PLCH2, MYT1L, CSTB, HDLBP, SLC43A2, TSTD1, MT-ND2, SKIC3, DDT, CERT1, RPS18, PATJ, EIF3A, NDUFA3, RPL23A, SFPQ, RAB18, RPL36AL, PCLO, SREBF1, PCSK1

Column: jciinsight-6-141851-s210.xlsx-Beta2-Unnamed_0
Caption: Supplemental Table 2
Genes (467): DAAM1, PNISR, RAN, TXNL1, PA2G4, EMC3, NLRP1, CNTN1, NDUFB6, KRTCAP2, AHI1, SNF8, ABR, B2M, EBAG9, ASH1L, HLA-A, RDX, APLP1, RPS9, MICOS10, PSMB7, ERC1, TMEM184A, PIAS1, MRFAP1L1, GPI, MYDGF, RPN1, MAFB, ECH1, CD99, GADD45A, RAB3B, NDUFS2, HDAC2, SCFD1, ATP6V1D, SCGB2A1, ARF1, PHF3, TPR, MCFD2, PSMA5, SMIM24, SMARCA2, NME1-NME2, TMX4, PCM1, EIF3D, HSP90AB1, COPB1, FNDC3A, GPATCH4, FAM204A, SPINK1, CBX6, RBX1, SREBF1, UNC13A, CAST, HNRNPU, ERH, PPY, NUCB1, SON, EEF1A1, EPB41, LTAP1, IQGAP1, PDAP1, MPHOSPH6, FRA10AC1, ANKLE2, COX6A1, TTC19, ADGRG1, XRCC5, FNBP1L, HMGB1, ZBTB20, MRPL1, HLA-C, PCMTD1, STXBP3, HMGN3, SRPRA, MANF, RPN2, TM4SF4, EID1, RBBP6, PLPP5, USP48, USP8, CEP290, HAX1, CRELD2, ANXA2, USP14, PGAP4, TNFRSF12A, COX7C, MTDH, RHOBTB3, GLIS3, KIF1A, PLAGL1, SRRM1, SVIP, RIF1, PDLIM5, EWSR1, CTSD, MAP1LC3A, MYT1L, FAM229B, IGFBP7, RNPS1, LNPK, PARP1, PRP4K, HNRNPC, XPA, DNTTIP2, TUBA1A, UGGT2, CD82, TTC3, RPS27A, CA11, RO60, TNRC6A, PDX1, SRSF11, SAMD11, CMC2, PRPF38B, RABEP1, EAPP, RIOK3, CENPC, AKAP9, FLOT1, BUD23, DUSP26, HOOK3, G6PC2, CST3, MRPL27, HSPA5, ARL6IP5, PSMA7, HLA-B, YTHDF2, COX8A, TMEM205, PDK4, CDC42BPB, SCD5, HSP90B1, EXOSC8, RARS1, PPP1R1A, SMC1A, QPCT, CAMK2B, RSRC1, MBNL2, CCND2, MRPS15, MAP1B, CTSA, UBA5, RAB18, LMAN1, PSMD2, FKBP3, TMSB4X, RPS27L, NDUFA6, ARID4B, SBDS, BBX, ARL6IP1, EBNA1BP2, SUB1, NBPF1, MT-ND3, BTBD8, HDAC1, GAP43, RPL26, CCT5, BRD8, CHD4, HOOK2, BRD2, CLPTM1L, EMC10, TSPYL2, YBX1, DAZAP2, RPS28, ISCU, PSMB6, RPL36AL, CWC15, DDB1, MT-ND4, MAP4K5, PSMB5, DNAH5, SLC7A2, ESD, CFL1, SMIM26, COPS8, NARS1, GOSR1, SPP1, PSMB3, PPL, UBXN4, EIF3M, UXT, TMEM165, INA, GIGYF2, BAZ1B, GOLIM4, EFCAB14, RNF181, DNAJC8, ARL3, TSLIG3A, EDARADD, UCHL5, SPRYD3, KIF3B, SEC31B, TPM4, AP2M1, RAB26, PQBP1, SCAF11, SLC7A8, RAB3GAP1, MT2A, MT-ATP6, BRK1, CCNI, SST, ADCYAP1, DST, CHD9, CPE, RPS27, ARPC2, CEP350, RNMT, TDG, BHLHE41, NDUFA12, TMED6, LOXL4, RPL30, MIGA1, STX17, PCSK1N, MBTPS1, CEP164, GNB2, TOX4, TOP2B, TMEM87A, ANKRD11, PCSK1, GCC2, PSMB1, ASAH1, NDUFB9, MKKS, MDH1, TUSC3, HSPD1, COX20, ENO1, ACIN1, SMS, U2SURP, TENT5A, LDLRAP1, SLC4A1AP, SREK1, CAPRIN1, SEMA5A, DYNC1I1, PRNP, NSD3, KAT2B, CDK5RAP3, THRAP3, RPS12, NDUFAF8, CWC22, PAFAH1B1, TRIM2, NUB1, PPM1G, SOD1, RHBDD2, DDOST, NDUFB11, AKAP17A, EIF3I, CDK11B, RPS21, SPG21, SINHCAF, PCSK2, NBEA, PDIA4, ILF3, HSBP1, GCLM, GCG, UGP2, NHP2, COX5A, MT-ATP8, CEP57, DCTN3, PLD3, MPC1, ZC3H14, ACBD3, ST8SIA3, ARCN1, EIF2B3, RUFY1, APP, PATJ, ARHGAP5, RGS4, TMED4, PCLO, CSNK1A1, CEP63, DHX16, PRUNE2, CALM3, BOD1L1, BCAP31, PSMD12, SNW1, TLN1, RPLP2, CDC42, GNAI3, REV1, BBLN, MARK3, CCDC32, TGFBR3, LONP2, ATP5MC1, CELF4, MOB1B, C21orf58, SF3B5, C1D, USO1, ABCC8, DICER1, PSMA4, CASR, CIRSR, NOL8, PFN1, NENF, SUPT16H, CDC37, SERPINA1, GSTO2, ATP5MK, PALLD, MAP3K13, NME3, NDUFS7, HNRNPH1, EMC4, PDCD6, VPS41, GLS, PPP1R9A, SYNE2, CIB1, ALDH1A1, REG1A, SYAP1, PLCXD3, ELOC, UBL5, PDIA6, GC, CPNE1, CLIP1, ABCA5, CALU, MTLN, TAX1BP1, PPP4R3A, SRA1, VGF, CMTM6, MLEC, ATP1B1, CHMP3, GTF2F1, CFC1, MEA1, ATP1B3, PSMD14, KMT2A, MLXIPL, EIF3G, JTB, CDC5L, CHD7, SUCO, TTR, PLEKHM2, SETD2, UFD1, NCOR2, RHOA, OGA, AP3B1, GLRX3, PTPRN2, TUNAR, SF3B1, SMARCA1, NDUFA13, ALDH9A1, RAB11FIP1, CBX1, HSPE1, XBP1, RPL23A, MCUB, H2AJ, DRG1, ARGLU1, CLTA, CPLX2, SMIM22, TMSB10, CFAP36, CDC73, DNM1L, AP2S1, RSF1, KTN1, RPL27A, GOLGB1
